Source: Rummagene, which extracts columns of genes from supplementary tables. Genes are given as human symbols even where the study used another organism, and not in the table's order.

Genes (51): ACKR3, CCNA1, CCR1, CCR10, CCR2, CEACAM1, CMPK2, CNR2, CXCR1, DNAI2, ENPEP, EPGN, GOLGA8R, GZMA, GZMK, HES1, HHLA2, IFI44, IFI44L, IFIT1, IFIT2, IFIT3, ITGB7, LGALS9, LIME1, MEOX1, MMRN1, MX1, MYO5C, OAS1, OLFM2, P3R3URF-PIK3R3, PDLIM1, PLAAT4, PTPRO, RAB31, RAP1GAP2, RHOU, ROPN1L, RSAD2, RTP4, SOWAHD, SPON1, SPRN, TAFA1, TLR3, TMEM229B, TNFSF12-TNFSF13, TTYH2, UNC45B, USP18
Column: pai-5-177.nxml--Gene_ID
Caption: The fluorochrome-conjugated antibodies used for polychromatic flow cytometry are listed in **Supplemental Table 3**  Antibodies used for flow cytometry analysis and sortingCD4CCR6CCR5IFN-yCXCR4Ki67BST-2 (CD137B7 integrinphospho-mTORCD56IL-17ACD8CD19CD45RAHIV-p24

Genes (52): ACKR3, CCNA1, CCR1, CCR10, CCR2, CEACAM1, CMPK2, CNR2, CXCR1, DNAI2, ENPEP, EPGN, GOLGA8R, GZMA, GZMK, HES1, HHLA2, IFI44, IFI44L, IFIT1, IFIT2, IFIT3, ITGB7, LGALS9, LIME1, MEOX1, MMRN1, MSANTD3-TMEFF1, MX1, MYO5C, OAS1, OLFM2, PDLIM1, PLAAT4, PTPRO, RAB31, RAP1GAP2, RHOU, ROPN1L, RSAD2, RTP4, SOWAHD, SPON1, SPRN, TAFA1, TLR3, TMEM229B, TNFSF12-TNFSF13, TTYH2, UBD, UNC45B, USP18
Column: pai-5-177.nxml--Gene_symbol

Genes (8): CCR5, CCR6, CD19, CD4, CD8A, CXCR4, IL17A, NCAM1
Column: pai-5-177.nxml--Unnamed_0

Paper: PMC7556414
